Paper: PMC6900065
Gene lists read by software from the paper's tables and supplementary files (Rummagene). Names were converted to human gene symbols, whatever the organism studied; row order is not kept.

Column: WRR-27-609-s001.docx-0-Gene_Abbreviation
Caption: 2−△△Ct method. A complete list of targets is located in the Supporting Information Table **S1**  Supplemental Table 1. Taqman probes used for quantitative PCR. Supplemental Table 2. Summary of most significantly activated kinases in dACM‐treated versus control groups  Click here for additional data file
Genes (16): ANG, CXCL8, FGF2, FN1, HBEGF, HGF, ICAM1, IGF1, IL6, LAMA4, PDGFB, TGFB1, TGFB3, TIMP1, TIMP2, VEGFA

Column: WRR-27-609-s001.docx-1-Kinase_Name
Genes (5): MAPK1, MAPK3, PDK1, PDPK1, TEX14
